Paper: PMC11329632 (part 5 of 5)
Source: Rummagene, which extracts columns of genes from supplementary tables. Genes are given as human symbols even where the study used another organism, and not in the table's order.

Column: 41419_2024_6969_MOESM3_ESM.pdf-125-SLC37A2
Genes (84): B3GALNT1, FBXO46, ELP3, SPINK7, SNX2, ADRM1, KANK2, LRRFIP2, ELFN2, MRE11, GTF2F2, CMTM4, WDR3, SMS, POLA2, CCDC18, CLHC1, RAD9A, MRPL11, RHBDF1, RNF17, ARHGAP25, MAF, DCAF13, KRT18, PPP6R1, LTBP3, SCYL1, RSF1, MRPS6, CORO1C, SF3A1, NMT1, SMG5, SLC39A4, ULK4, KIAA0513, BCORL1, WIZ, RNF167, HDDC3, FBXO4, MPHOSPH8, DOCK10, KIAA1191, TMEM45A, IQCE, PTTG1IP, PPP2R5B, ANP32B, SRGAP3, MXRA8, DIMT1, SNRNP200, STARD3, SZRD1, UBE3A, CNTLN, NIPAL4, TNF, NOL11, TXNDC12, MAB21L3, PER3, SRP72, HMOX1, DYNC1LI1, HIBCH, SHF, BRIX1, TMCC1, VWF, PRRC2B, TGFA, TRIM41, KDM1A, REL, MYB, RNF26, INTS9, ABHD11, RGS16, DOP1A, UBE2C

Column: 41419_2024_6969_MOESM3_ESM.pdf-125-INPP4A
Genes (84): DDX24, VPS26A, KLHL42, INO80E, PTPN4, C18orf54, MBD2, ZNF732, STK10, ADRA1B, PSMB9, CNNM1, CLPX, KCMF1, CNIH1, TMEM219, WDR76, SLC22A17, RBM14, ARL5A, PPIL1, ARSB, STK38L, HBS1L, CHD1, TPPP, PKN3, ANXA4, DDX60, RTN3, ADIPOR2, DEDD2, PDCD10, NIPSNAP1, CADM1, PTGER4, FOXN1, EPS15, GTF2I, PIK3C2A, C5orf34, UACA, SLC43A1, GALNT2, CNEP1R1, ATAD5, NAE1, SRSF1, ATP6V1B2, CDCA7L, CNGA1, SLC45A3, CLCN2, TEAD3, RMND5B, MARVELD2, ADISSP, STRN, UIMC1, SRSF5, PRRT4, HELLS, KRT75, AGO4, BICDL2, S100P, COPG1, TLE1, KRTDAP, PSMB1, TSLIG3A, XTBD1, ME2, NLK, GATAD1, FICD, SSBP2, SKAP2, SLC44A5, AKAP1, PSMC4, UBB, NADK2, FECH

Column: 41419_2024_6969_MOESM3_ESM.pdf-126-INPPL1
Genes (84): SLC24A1, CDC50A, CDC5L, NACC2, LMTK3, SAMD8, HPCAL1, AREL1, ATP23, AFG3L2, SLC35E4, ESYT2, POLR3H, CORO2A, GPC1, TLCD1, QNG1, ROBO1, GPX7, MRFAP1, AOX1, H2AC6, NR2F6, ZNF398, DENND1B, SLAIN2, MSH2, COMMD4, MPHOSPH6, ZBTB7C, WNT4, MAD1L1, MTERF2, MORC2, NISCH, ALDOC, FAR2, ITPRIPL2, ZNF747, TNRC6C, UEVLD, XRCC1, ARMCX1, CLPP, NXPH4, QSOX2, AKR1C3, XPO4, CCDC59, SAP30, PLAGL2, SLC30A4, PSMB9, NECAP1, NSD1, RHPN2, SIK2, USB1, IER3, CDC16, DNM1L, GTF3C3, MAP2K7, CWC27, RAB20, ITPRIPL1, AKAP10, DIPK2A, TRPM7, NME3, PLEKHA6, PIP4K2A, MYG1, TMEM184C, ITGA3, RNASE7, S100A11, MCRIP2, ZSCAN29, SYNRG, HAPSTR1, LONRF1, NUP205, SHANK2

Column: 41419_2024_6969_MOESM3_ESM.pdf-126-CLUAP1
Genes (85): DSCC1, PLEKHB2, UAP1L1, HNRNPAB, HECTD1, CCDC34, CIART, CLSPN, BRIX1, ARHGAP22, API5, CDC42, JUND, LMNB2, ISCA1, TCERG1, TAF11, PCBP2, ATP10D, CEP97, TAOK1, NMT2, GLUD1, SH3TC2, HACD3, DGKH, DBNL, FANCE, SYT2, PFAS, FBXL18, ATP10B, PKN2, IRAK4, TBC1D4, THBS3, TRIM33, FNIP2, AGTPBP1, TENT4A, NFKB2, LAMB1, ELOVL6, DHX9, GALNT14, EXOSC8, CEP70, PTCHD4, LAS1L, ZBTB39, STARD13, TMEM175, IRF5, ANXA6, ZFYVE9, TSC1, MATN3, TUB, RRP9, MAP3K9, RPS6KA6, ZNF512B, SPC24, ETV4, SRRT, THEM6, HEATR3, ACBD5, MLLT6, RNF19B, RSPRY1, EXT2, PSMD4, ERCC2, CDK10, BCCIP, CHST2, RFX2, SEMA4D, KIF15, ALG13, BRD10, GOLM2, DCLRE1A, LZIC

Column: 41419_2024_6969_MOESM3_ESM.pdf-127-DGKH
Genes (84): USP51, SERINC3, WTIP, CNNM1, ZNF302, MBD6, TMOD3, FERMT2, CKMT1B, ZNF219, PRELID3B, PRPF31, MARCO, ADPGK, TRIP10, IRF6, ZNF143, SERTAD3, IGFBP3, CYP2D7, CHAF1A, APOBEC3C, IRF2BP2, ADCY3, MLH1, KIF18A, PARP9, NGEF, WDR27, TENM3, RERE, ZFYVE21, DPH2, MANEAL, AOC2, HLTF, KPNA5, SCARA3, TRAF3IP3, MTOR, RBBP5, SLC52A3, ZNF213, RNF207, JADE1, HCCS, EARS2, RAB11B, CUL2, NFATC1, KLHL9, ZBTB45, LHFPL6, TMEM268, LSM14A, H1-2, GTF2E1, RITA1, KBTBD2, ESPNL, ARHGAP11A, SLC16A7, UBQLN2, ZNF844, MAPK8IP2, COPB1, NAT10, PTGER4, LMNTD2, IL17C, TAF1A, RFC1, IFI44L, C5orf24, RPL13, BLTP1, RRN3, WDR20, LSM2, GNG4, LBR, SOCS7, GPX8, AHR

Column: 41419_2024_6969_MOESM3_ESM.pdf-127-ABI2
Genes (87): ARL6IP5, CMTM3, DUSP5, ADAM9, HNRNPUL1, SFR1, GPR132, SERPINB1, RUMY3, MICAL1, PIGK, TXNDC12, DSC1, TMEM138, CROCC, SCYL1, XRCC3, PAK6, PPP1R15B, ARTN, CUL5, HOPX, MAST3, CHST11, MYLIP, LARS2, SH3BP4, MYO6, CCNE1, TRAM1, CENPK, UBAP2, BMS1, PRODH, IER2, LEMD3, PGLYRP4, SART3, CDC50B, SLC50A1, ALG1, LAMA3, POLR1E, ZNF83, CYSRT1, CUL4B, TRAPPC14, COL4A2, WRAP53, DCTN4, BTBD9, PARK7, ZSWIM4, PCOLCE2, SRP9, DOCK4, CRABP2, MBD4, TRANK1, SACK1G, HOXA10, IL27RA, VPS36, CYB561D1, MINPP1, APBB1, SWAP70, SDAD1, REEP2, USP30, NFIX, IRF2BP2, SBNO2, SERINC2, VTA1, EIF2AK4, RPAP1, HSD11B2, RASAL2, PHLDB2, MAMDC2, SPRING1, KNTC1, CSDE1, HSDL1, SNTB2, TRMT1L

Column: 41419_2024_6969_MOESM3_ESM.pdf-128-CHD1L
Genes (80): IFI16, PLAGL1, CDCA7, CCDC82, PLB1, SCCPDH, DUSP6, PHETA2, DDX24, SNX25, TNS4, USP40, PRSS22, DIS3L, CLASP1, FZD1, KIFAP3, SLC7A11, COBLL1, TMA16, EXOC2, CCP110, GADD45B, SINHCAF, KLK7, POLR1G, PDE4B, RASIP1, SEC16A, NABP2, SEC31A, ZNF711, ZNF75A, USP31, ENTPD2, EME1, MIIP, GAS6, WDR44, DTX2, TIAL1, MAP2K6, CASP10, JMJD8, SERTAD4, CCNP, GGPS1, SLC16A3, SLC22A3, GOLPH3, KDM5B, ZNFX1, ARFGAP1, CLMB, TUBAL3, CTPS1, AAGAB, ATXN7L3B, GPALPP1, MEGF9, TGFBRAP1, NR2F2, XPOT, GALNT18, SPAG7, FOXC1, DSCAM, IL6ST, FAM43A, TMEM64, RIN2, LIMD2, RCOR3, KCTD5, RANBP10, RALY, RBM18, ASCL2, ASPG, ARAP2

Column: 41419_2024_6969_MOESM3_ESM.pdf-128-IFI27
Genes (84): RAB11FIP1, ASIC1, ZNF92, GTF2A1, PRPF31, YIPF2, DOCK6, WHRN, SNX17, CEP120, RRP1, DGCR6, USP16, TENT5C, AAAS, KIF7, SLC20A2, HIP1, CLCN6, TLE3, RASD2, KCTD3, TMEM150A, SMARCC2, ARMC8, TCEAL4, VEZT, TMEM129, TMEM181, HYLS1, MMS22L, THOC5, SLC30A4, CYB561A3, KCNK7, CARD6, IRAK2, CDC37L1, HLTF, LMO1, TRIQK, DNAJB14, RTN4R, UBLCP1, MRPL15, PPP1R26, CPNE2, ESRP1, GAPDH, TMT1A, GPR39, FOXJ3, METTL25B, RBM26, SMG5, CCNH, MYO18A, TNPO2, UST, DBNDD1, PHLDB1, PSMG1, CBLL1, EIF3B, LAMB3, HPSE, NEK6, KIF20A, MRPL28, WASF3, ZBED2, SPRY4, RAP1A, NUDT5, PRDM2, ADTRP, SLC39A9, EDRF1, GNB4, RNF123, RBBP4, PNPLA8, PDS5B, AHNAK2

Column: 41419_2024_6969_MOESM3_ESM.pdf-129-ABCC4
Genes (84): GIGYF2, SP100, PIM1, BAZ2A, RAMP1, TRAPPC8, SLC10A6, UCKL1, CD55, EPOP, ARID1B, ZNF544, POMGNT1, SRSF1, BRMS1, PDS5B, PNPLA3, KICS2, LTBP4, TPGS2, MED26, ZNF740, AHCYL2, SF3B3, COG3, NUDCD1, EDN1, PWWP2A, ECD, SYT12, TRAF7, FIP1L1, CDKAL1, BFAR, TIAM1, CXCR1, PDLIM5, RAN, NKD1, ZBTB8A, BCL2L2, ARHGAP21, NFKB1, EXOG, CREBZF, PEX12, TEAD2, AKAP9, TTC9C, RBBP8, ORAI3, DSCC1, SHQ1, KCTD10, SPTSSA, BCL11A, SEMA4C, NUDT4, SLC30A9, DMAC2, ZC3H4, ZCCHC4, LRRC58, SV2A, NCF1, UTP3, RASL10B, FOLR3, KIAA0232, RAD51D, MACF1, NMD3, SSBP4, PGS1, PRKD3, TMX4, UQCRC1, LRRC42, ITM2A, UTP15, HOMER1, GSDMB, TRMT10A, TMEM216

Column: 41419_2024_6969_MOESM3_ESM.pdf-129-MIA3
Genes (82): ELOVL7, SH3BGRL2, PRKAR1B, MBNL3, COQ2, COX5A, SELENOT, RPS4Y1, ZNF687, RRM2, UTP14A, TCOF1, PARVA, MLF2, L3MBTL1, COL9A3, EXOC2, SCAMP4, PKN1, ZNF491, MED20, PRELID2, PLD5, TIGD1, PAF1, OXLD1, PSMD13, SKA2, PCDHGB5, BORCS8, CNKSR1, FAAH, CHCHD3, SORL1, PKIA, PRDM10, TMEM209, SNRPC, ZFR, SYDE1, CXCL14, C1orf122, CCDC88A, KHK, METAP1D, OTUD6B, BAP1, CDK6, POLR2M, TNS1, CEP63, TPRG1L, TCEA1, ZNF746, PAK1IP1, RASIP1, SAT2, TNK2, SMAD1, SCO1, KLHL18, ETFRF1, ADAP2, SKP2, HCCS, SAP130, PHAX, NSMCE1, TASOR2, MAGED2, GUCD1, SUMF2, DHX33, COA7, MOB4, SLC7A2, LGALS9B, MAP3K13, RPS6KB2, DDX6, PTPDC1, CCM2

Column: 41419_2024_6969_MOESM3_ESM.pdf-130-UPK1A
Genes (82): GTF2A2, ACAP2, SYNCRIP, MCAT, SOX12, SH3GLB2, COL5A2, NELFA, DNAAF9, SNW1, G6PC3, PPP1R16A, C6orf132, ZNF324B, TYW1, POLG2, JUN, CASP4, IMPDH2, IL1B, TMEM109, DEPDC5, PITPNA, CPNE3, PPM1F, EXT2, STK25, KIAA2013, SRF, KDELR1, PCGF2, BORCS6, CKAP2L, ADAM10, TRNT1, GPAT3, MRPL50, DLGAP4, RAPGEF5, FKBP9, KCNJ15, SDCBP, PGD, NECTIN1, TNFRSF1A, COL8A1, DNAJC13, JKAMP, ULBP2, RPL32, ANKRD13B, PTS, IGF2BP2, PELI3, TK2, METAP1, SPAG1, STK38, SRD5A1, TIGD5, RPL39, TAP2, OAT, GSDMA, ARAF, MOK, ATG12, NMB, TMEM147, MARVELD2, RPL7L1, KXD1, CYB5R1, PPP2R5E, SELENOS, MRI1, PSPH, FAR1, TBL2, GLMN, DMTN, SPOPL

Column: 41419_2024_6969_MOESM3_ESM.pdf-130-PARP1
Genes (85): UBE2D2, NIPAL1, MAN2A1, KIAA0232, BMF, TSLIG3B, SOCS3, IFT88, FERMT1, MORC2, PRPF40A, GOT1, S100A9, TWSG1, ANXA2, P4HA2, CRNKL1, BHLHE40, GPATCH8, STEAP4, CORO1A, ULBP3, ENTPD4, HEBP2, ITM2C, SACS, ARK2N, FRAT2, BAIAP2L2, SCRN2, TOM1L1, ZNF579, SNX25, MBTD1, PIK3IP1, ABTB1, SLFN13, ING4, PIAS2, MN1, ELMOD3, RAB18, RB1, NAT9, ZNF528, KCTD11, LTBR, ADGRF1, TVP23B, IER3IP1, OSGEPL1, CEP55, UCHL1, PAIP2, PPP1R14C, SLC30A5, ADH7, RAD51, HAUS5, TIMM13, ZNF326, VAMP3, OR2A7, C2CD2L, CUTC, CEP164, C2orf68, TSPAN2, PRRG2, PHF11, DTNB, GNB1L, ZDHHC9, RAP2B, FBXO5, CNTNAP2, PLAGL1, MIDN, DEPDC1B, VWA5A, ATP5F1C, C11orf58, AFAP1, MRPL20, GDAP1

Column: 41419_2024_6969_MOESM3_ESM.pdf-131-TCEAL8
Genes (82): UNC13B, MTFMT, FOXO3, SIRT2, PCYT2, CHCHD7, LSG1, MBNL1, CCDC106, CASTOR1, LASP1, VWA5A, DENND6A, SOCS3, ARL5A, CDCA7L, PPT2, TMEM50A, SEC61G, RFC5, ORMDL2, GMEB1, BTD, VPS53, RAB8A, CEP44, CSNK1G3, SEC14L2, F8, MANBAL, HDAC3, CLPB, SLC9D1, RP1L1, TMPRSS11D, ICE1, TMEM154, UBE2E2, ZBED4, SREK1, THUMPD1, TCEA2, SART1, OTUD6B, USP11, AEN, PNN, PPP6C, TBPL1, RTN4RL1, AJM1, AMBRA1, MTF2, FRMD8, C2orf69, MLLT10, CHP2, CCT4, SRPRB, FTH1, DHRS2, CALCRL, LIAS, CCT2, RAD23B, OTUD1, AIRIM, HMG20B, PUSL1, CSRP1, UBXN2B, RPL28, SLC29A2, CIP2A, BOLA1, TOM1L1, UBE2K, TNFAIP2, ZNF467, FNDC3A, LRP8, RPL35A

Column: 41419_2024_6969_MOESM3_ESM.pdf-131-ALG10B
Genes (86): HGH1, NID2, FAM135A, KTN1, SLC28A3, TTC3, SERPING1, PPP1R11, MAFB, PRICKLE2, CLPTM1L, FBXO45, GNB5, DCPS, GINS4, TSTD1, RPGRIP1L, DDX27, ZNF552, POMP, PLPP5, NASP, KLHDC9, SOD1, COTL1, C1orf226, TRIM27, DENND2B, YIPF1, TRIM68, MYG1, AKT1, DMBT1, ATP1A1, TRMT1, FBN2, CLASRP, S100A11, ID4, SLPI, PTGR1, NECTIN2, GSTT1, CILK1, PPP6R3, MAP4K4, PTPN9, ANOS1, NTN4, ZNF85, PSMD5, INPP5A, DDX55, ZBTB2, LEPROTL1, PDSS1, TMEM254, ZNF138, TENT4B, RSKR, BAZ1A, ARVCF, SRF, ZNF106, CDC5L, IFIT3, VEGFA, MT1E, MLF1, GALE, MAPK4, TMBIM6, ATF6B, BRI3, PAQR8, ITGB3BP, AEBP1, MAP2K5, ATP5MC3, MTMR4, SYNJ2, PABPC1L, ZFP36L1, RBM25, SERPINB6, LARP4B

Column: 41419_2024_6969_MOESM3_ESM.pdf-132-ORC6
Genes (83): KLC1, LAYN, CEP192, SLC27A5, PTRH2, DGKE, MMP17, ZC3H7A, ANO4, SLC35G1, NOMO1, RELA, VARS1, OXSR1, ARL5B, MPP3, STEAP4, METTL4, TANGO6, GON4L, RPL23A, BAG3, NADK, CIAO3, NQO1, MEAK7, RHBDL1, ABCE1, KLHL34, TMEM70, TMEM254, ANKRD10, ADAMTSL4, SPIN4, NR2C2AP, ITM2C, FBXL18, WDR5B, TIMM23, MRPL40, PUS1, CIAPIN1, ATXN1L, TLR6, VMA22, CXXC1, HDGF, PANX1, RANBP3, NUP88, MIEN1, PTPN3, FSTL4, CAMKK2, WWC3, TP53I3, FBXO6, NKIRAS1, CWH43, CDC42BPA, RFX7, INTS10, PARP6, ATP5IF1, ATP6V1G1, LRRK1, ITM2B, NLK, TMEM177, SACK1B, HS3ST6, SEC23A, TEK, ANK1, AKT1S1, ARHGEF10L, RNF19B, GHR, NRTN, TBP, QRICH1, IL6R, TFB2M

Column: 41419_2024_6969_MOESM3_ESM.pdf-132-OLFML3
Genes (78): CAPN2, MRPL14, TEAD1, CHURC1, ZNF724, EPB41L4A, NQO2, KIF18B, TONSL, OGA, EEIG2, LARS1, SLC9A9, OGDHL, UTP25, TNKS2, AK2, TNFAIP2, PIN1, DNMT3A, CNOT1, ALDH9A1, DUSP8, STK17A, DNPEP, DNAJC6, NAXD, SLC5A3, CTSB, EGFL7, CPT1C, LRCH1, FABP5, TMEM170A, E2F6, PDP2, BAG5, BTG1, TLE4, MTCH2, RHBDF2, ARID4B, KCND1, RPL39L, PAPSS2, AOPEP, NSRP1, NPAT, PHF23, WIPI1, GNPNAT1, CDC42EP3, APCDD1, PDCD11, SEMA3D, ESPN, IFIH1, GOPC, BTBD10, SLC31A2, NCKAP1, ZNF276, SNW1, PPP1R10, PKD2, EMC9, EPS15L1, FOXJ1, ZNF701, PRKDC, ZSCAN31, RAB29, UBE4A, SLC6A2, TLK1, KLF10, SOD2, CEP170

Column: 41419_2024_6969_MOESM3_ESM.pdf-133-FAM3D
Genes (81): UBE2B, NT5C2, IL12RB2, SNRNP40, ADD3, KNL1, INPP5J, ZYX, LRFN4, COX6B1, WRNIP1, DUOXA2, NT5C3A, MYO9B, BCL2A1, GNB5, ACADVL, POC1A, UROD, RILP, ATP6V0A2, KCNS1, FHL1, IFI35, MAPK12, PITPNM1, ATP6V1E1, D2HGDH, JAK1, ZNF263, STRN, ARF1, RAPGEF6, TRIM56, GBP4, ADAP1, MPRIP, FNIP1, GTF3C1, ZBED11, SURF6, NOD2, IGSF3, MCL1, AKR1B15, RBM22, MUC16, CBX7, ZNF787, LIG4, HOMER3, CTDSP2, NHLH2, ATAT1, TMEM91, BET1L, PTCD3, MAP1A, ZC3H7B, CD320, SSR3, BPTF, SBNO1, TCP1, SIAE, CLDN4, RPL30, MICAL3, UBE2Z, ASXL2, GDAP1, ARV1, SMAD3, KIF7, SOX6, B4GALT1, DYRK4, HEATR1, MYOM3, YKT6, SNUPN

Column: 41419_2024_6969_MOESM3_ESM.pdf-133-SNRNP48
Genes (84): SPRR1A, CCDC167, LNPK, MCRS1, HACL1, VOPP1, KLK1, PLA2G4E, SRGAP2C, GEN1, EARS2, PRKCH, DSTYK, CEP57L1, ENO1, PHLDB3, RRM1, ZNF207, TRIM25, MANF, COPE, TPI1, CSTF2T, C2CD4C, NUDCD1, TREM2, TRIP11, USP53, TMEM222, ZNF302, VDAC3, UTRN, HAUS1, STC1, GHR, ZFAND6, BRCC3, CTR9, NUDCD3, LARGE2, TP53BP2, SPA17, CPSF2, EIF1AD, SMARCA4, GALNT6, ZDHHC24, YIPF5, PKP3, RSBN1L, PTDSS2, ECHDC2, ZPLD1, ADNP2, RGMB, SUPT16H, THOC3, PDCD1LG2, ZNF81, MGA, LPCAT2, LMBRD2, SMG6, RET, TET2, ECM1, CTF1, SLC38A5, DVL2, TMEM102, ANO8, DPH6, SDR9C7, DLX4, AIFM1, LRRFIP1, DECR1, RHNO1, ZNF846, DDX41, GNL3L, NBDY, FANCB, CNOT9

Column: 41419_2024_6969_MOESM3_ESM.pdf-134-HOXC12
Genes (81): PPP1R14B, CEACAM5, TGFB1I1, THAP7, FZD5, CADM4, SHC3, SIVA1, PPP4R3A, MVP, ANKLE1, NPIPB11, NFE2L2, CPSF2, TRIM11, CYP1A1, APOL2, EDC3, NFAT5, ZFAND5, ANKRD13A, MYO5B, MMADHC, TCEAL4, ALG3, BRCC3, TINCR, TRIM27, MICA, OGDH, SBF1, HS3ST1, NUDT18, GOLIM4, ZNF761, CLOCK, UVRAG, PDCD6IP, PCMT1, HSPD1, UBL4A, PALS1, ATP7B, NIF3L1, SLC4A2, ZFYVE27, TMEM33, VCL, MSL1, RPS29, TEX10, HKDC1, WDR18, IRAK2, RDH12, RBFA, CCDC146, BAIAP2, FKBPL, ZNF442, TMEM181, ALDH1B1, MFN1, TBX19, ASB8, ETV3, POLG, CCDC12, NIP7, E4F1, PGM3, DRP2, ZNF34, CYTH2, ARCN1, IRAK1BP1, PPP2CB, FOXM1, THUMPD3, RAD23A, ST6GALNAC4

Column: 41419_2024_6969_MOESM3_ESM.pdf-134-NOTCH2
Genes (80): APBB3, GPR137B, PLXNB1, MAGOHB, DDI2, SC5D, PRPF3, F2R, ZNF195, KCTD15, MRPL2, AIF1L, KCTD21, ADGRG6, FXR2, CDC42BPB, RAC3, JAGN1, RAPGEF3, DNAJA2, SPAG9, NARS1, VPS13C, RMI1, ANO1, EEIG1, PSMC3IP, POLR3B, ARHGAP32, PHLDA2, TGFBR2, EXOSC7, FCF1, TTLL5, CHMP2B, GOLT1B, DPP9, MXI1, CYBC1, INO80C, SERTAD4, PTHLH, GLRX3, MAF1, CDC34, CCDC69, PWWP2A, RNF11, FANCG, GBP1, PPHLN1, PAFAH1B1, FAAP20, TTC23, TP53AIP1, CLASP1, FAM162A, POFUT2, POF1B, JPH1, LAMA5, WSB2, LIMD1, SRD5A1, MMUT, CHID1, MFSD6, ZNF558, CDC42SE1, MBNL2, GTF2H5, HOOK2, UBE2L6, PPFIA3, NEK4, TESK1, PRDX2, HACD4, SULT1E1, CHLSN

Column: 41419_2024_6969_MOESM3_ESM.pdf-135-RP11_146F11_1
Genes (82): TRPC6, CMBL, CHPF2, PTBP3, RHOD, OASL, NADSYN1, CLCA4, GPI, FADS6, TTC7A, LSS, CNOT3, DIPK1A, PPP2CA, ZNF496, NUP85, GOPC, NRIP1, LRRC20, CDKN2B, COX15, GJA1, PTP4A3, ZNF417, ASPRV1, SUMF2, CNTN1, ABCC5, TSPAN4, ZNF83, CPSF7, GOLGB1, RNF10, TCF7, GRB2, BDH2, TTYH2, AZIN1, SLC39A8, PLIN3, PRPS2, SMIM10L2B, KPNA2, C1QL4, TRMT10B, LYRM4, PPWD1, AHI1, RNF216, CAPZA2, ATP6V1A, EHD1, PPARG, LRFN1, RAB8B, FAM81A, SGSM3, TCTN1, CSNK1G2, MAML3, GCNT2, ZNF28, NUDT16L1, SLC28A3, SLC9A7, NDUFB10, KHDRBS3, TUBG2, CHCHD2, ATF3, ITGA6, RANBP2, ALS2, EIF6, STS, PPP2R1B, PARG, COL27A1, ATPAF1, THOC1, PLSCR1

Column: 41419_2024_6969_MOESM3_ESM.pdf-135-MRPS30
Genes (82): PPP5C, TMED10, ALDH1A1, GPATCH3, ATAD3B, PLXNB3, SHKBP1, CALML3, PCNP, SLC31A1, GPX4, CABLES1, CHST4, IRS1, LLGL1, GDI1, ZGRF1, AATF, PRSS27, CACNG4, TMEM167A, NREP, ZNF644, DHFR, MYCBP, IFT56, SLC25A37, GLIPR1, XRCC5, LGALS1, DOK4, SUCLG2, KPNA5, C5orf24, SCAP, LRCH4, FCSK, FLNC, MYO18A, ZNF286A, WARS1, C1RL, PALS1, EMP3, CRACR2B, NOCT, ACOT7, PLEKHM3, YWHAG, DZIP1, CHAC1, ZNF699, AP2A1, SLC6A14, PPL, TMEM41B, KLF4, UBA5, TARS3, MYL6, RRP36, POU2F2, FNBP4, IQGAP3, BCORL1, SLC2A11, PDAP1, CAPZA1, EMP2, MFN1, GLYCTK, NAP1L5, POGLUT2, SBF1, FGFR4, MAGT1, HIC1, RCOR2, FASTKD3, BID, PRSS16, CHMP4B

Column: 41419_2024_6969_MOESM3_ESM.pdf-136-CHD1
Genes (83): BNIPL, SHROOM1, SPTLC1, GID8, ATRN, SGSM1, IRX5, SMC5, ZFX, H4C9, CMTM6, ERCC6L2, TICAM1, CUL5, TRIM4, TIPARP, GAS1, SMIM22, RFTN1, PGP, FAM162A, S100A14, SKA3, LRP4, LAT2, LCMT1, CNTRL, MINDY1, GLI2, BRD4, SACK1A, NHLRC3, TMX1, C8orf82, CACTIN, MTMR6, YBX1, CLIC1, FAM50B, CRTC3, ANK2, PRR14, CYP27B1, ATOSB, GNG2, RPL41, FLOT2, QTMAN, DLX6, USP54, MTSS2, LASP1NB, GOLM2, TOR1AIP1, HLF, PRSS16, ANKIB1, KRABD5, PKNOX1, CEBPA, RASL11A, DHFR2, CEP70, CDK5, BOLA3, ARID4B, SULT1B1, RAB4A, RPUSD2, TMEM134, NOP16, CALU, ENC1, KCNK15, TMPRSS13, ZFP36, WDHD1, ZBTB24, LRRC4, ZMYM3, BTBD9, ZNF627, ARMCX3

Column: 41419_2024_6969_MOESM3_ESM.pdf-136-AFF1
Genes (81): DNER, CD6, NUP37, KCTD17, HOXA1, COPS3, VSTM5, RPN2, PTDSS1, LMF1, RWDD4, SLX9, MTERF2, PANK3, ITGB1, POLR3A, ECM2, SGSH, MYH10, ATP11B, ZNF880, TRIM59, MRPS23, MYO15B, TMEM65, TIPARP, SCAI, NKTR, STK24, TMEM250, MTHFD1L, PYROXD1, TCF4, SLC27A1, DPYSL3, CCDC85C, NUDT1, PIM2, GINM1, COBLL1, ADAMTS13, GNG5, TPMT, MUC15, ZNF507, INAFM2, NEK1, SPRED2, WNT3, GPR161, TBC1D25, PPP1R15A, ARMCX6, HOXC8, BRD3, AVEN, ARFIP1, TEPSIN, IFI27L2, TSPAN31, MRFAP1, IL36G, ZNF76, CCDC51, APBA1, PLEKHA4, TMEM131L, HDAC2, ARHGAP33, RUVBL1, CYREN, RNF7, RBM42, NDOR1, WTAP, MBOAT7, THUMPD2, HDAC9, ADM2, MAMLD1, TOLLIP

Column: 41419_2024_6969_MOESM3_ESM.pdf-137-EPN2
Genes (82): TMEM238, MTFP1, KLHL8, MGAT4A, HMOX2, URI1, SMARCA5, ZNF839, FNTA, APPL1, TM9SF4, MLKL, MFNG, HTRA2, PIK3IP1, WBP4, SCNN1G, POMP, CDC23, RAB40B, MAMSTR, SETD1A, ZNF317, PHF8, PRPF40A, COL13A1, FAM120A, SH3YL1, TSPAN10, SIPA1L2, GOSR1, EHHADH, ZDHHC24, EAF1, ABHD17A, HIRA, ATL1, ZNF440, KIDINS220, SMIM15, CEACAM19, FAM193B, ZNF197, WDR11, STXBP3, SPRYD7, PDCD6, TRIM2, MCPH1, STK40, KLK1, NDUFB4, CCDC71, ABCA3, AP1S3, TMEM52, BCL2L12, ENDOG, ZC3HC1, MAP3K11, SLC25A3, CREM, CIMAP1B, ICAM1, GDPD3, STYXL1, WDCP, GLUD1, SLC5A6, METAP2, UTP4, F11R, VEGFB, INAFM2, SLC38A10, DOCK11, H2AZ2, RNF138, SLC15A1, PABIR2, FBXL20, ADAMTS1

Column: 41419_2024_6969_MOESM3_ESM.pdf-137-FHL1
Genes (86): TMEM248, XYLT2, LRP3, ZNF449, VAMP8, GLB1L2, DKK3, PEX5, RASA2, CDH24, PROSER1, BAG3, CD164L2, LSM3, COL4A5, GEM, FBXW12, RTL8B, PNPLA6, MTMR10, AFAP1L2, LRRC59, RIC8A, ZNF629, SORCS2, PERM1, ACCS, TRIM29, ASF1B, SAAL1, ST3GAL5, LRRC8A, MAP1B, ERMAP, WSB1, C12orf43, FNDC3B, KIAA0319L, UBL4A, SHOC2, MRPL23, ERGIC1, TSPAN18, ASCL2, NTN1, IL20RB, NXPH4, QTRT2, SDF4, DYRK2, ANXA9, JMY, ZNF416, PLCD3, ZFP36, GMPR, SHC1, ZFAND5, INTS3, ZNF577, DNAJB9, GNPTG, ZNF793, TYSND1, CRELD2, ABCB7, GALNT10, SKA3, SHMT1, BET1L, ZNF90, AGGF1, ZNF580, HDAC1, AAGAB, MNMIP1, COP1, MAFF, PAGR1, KDM3B, RGPD8, FKBP14, CPTP, MON1B, GTF2H1, NOL11

Column: 41419_2024_6969_MOESM3_ESM.pdf-138-SAV1
Genes (82): MAST3, PSMA6, ZNF217, ZSCAN9, DPP7, FCHO2, CHRAC1, ZNF267, KLF2, LIX1L, PABPC4L, SPATA6, DDA1, EDEM3, TTPAL, RPS18, PNMA8A, ACSL3, TBC1D22B, FBXO10, NUP54, ZNF264, WDR81, FBXL6, SFXN5, ABCC10, CEACAM7, FES, RNF13, TCN2, CNOT2, THAP4, NFKBID, CDK16, GJB3, LRRC41, BICRA, RNF125, GFOD2, CCDC80, PIP5KL1, IKZF5, HSPA4L, DGCR2, SREBF2, FAU, BTBD7, HYCC2, MICU2, TENT5A, SPOUT1, MOCS1, PSMD1, S100P, STEAP3, WFS1, CABLES2, PFKM, ARF4, KIAA0753, TENT5B, ATP8B1, JPT1, PSME3, CRYBG3, MOCS3, SACK1H, MAPK3, ERMAP, FAM161B, ACVR1, S1PR1, CD164L2, WARS2, SRSF7, ITPK1, ZSCAN5A, LSM11, PRPF6, FUZ, RIOK1, LRP12

Column: 41419_2024_6969_MOESM3_ESM.pdf-138-NGDN
Genes (80): PKP1, G3BP1, NKAPD1, LIPT2, CHI3L2, CYRIA, DDX39B, MID1IP1, SMAP2, ACHE, KIAA0586, CLDN11, KCNE4, PPP4R3B, UBE2W, LSM5, GET1, FAM110C, SREK1IP1, ALDOB, PROSER3, KPNA7, MVD, MRPL37, CD59, ERN1, CRYAB, VEGFC, UBE2H, POGLUT3, XPO7, INTS7, SDK2, RPUSD2, SLC25A35, UGGT1, QDPR, CTNNA1, SLC27A5, NOS1, ABCC1, PSMB3, ECPAS, AARS1, AHCTF1, STPG1, SF3B4, NSF, CNOT10, RPA3, FAM3A, CYB561, AASS, NAT10, BOK, CCNT1, MAST1, PPP1R14A, ZBTB43, SPTLC3, ANAPC1, TAP1, JMJD8, VPS13B, TRAPPC9, OLA1, NPLOC4, CD83, SLC38A1, SRP68, PKNOX1, MSX2, ATE1, SIRT1, UPP1, RTCB, KHDC4, CBARP, KRAS, ARHGEF25

Column: 41419_2024_6969_MOESM3_ESM.pdf-139-KIAA1958
Genes (81): PLEKHB2, ADORA2B, PROCR, RBCK1, TTC5, GET1, SPCS1, ZNF616, HAUS3, EMC2, ZDHHC16, ZNF48, WDR5, RNASEL, GPR3, TMX2, JMJD4, SLC10A7, MYRFL, PTPN18, AGPAT4, NINJ2, KLHL28, RASA2, NAPEPLD, RSL24D1, CHMP6, TANC1, RCC2, DUS1L, PDE7A, BAD, PDCD11, PRSS8, JUP, CHMP5, ARL8A, PTGES, HOXB7, DUSP14, VPS13D, BCAT1, GCH1, CAMK2N1, ELOVL5, CPT2, DMXL1, TCEAL9, MED6, BBS7, FAM20C, MNS1, TUBGCP2, MRPL45, IGF2R, ZNF18, DZIP1L, USO1, AJUBA, SNRPB2, CDK5RAP2, DLX2, STK36, TXNL1, HMGXB3, AMN, APRT, SNX13, LEF1, ZNF528, NIPA1, MCCC2, MAT2B, SLC67A1, MYCL, GDF15, TBCA, LANCL2, KRT34, PHF13, PSMD12

Column: 41419_2024_6969_MOESM3_ESM.pdf-139-GPN3
Genes (81): TBC1D22A, TTC38, RGS16, GPSM2, RCAN1, LRRC27, ANKEF1, GAL, GREM1, FST, MTMR11, OXTR, GABPA, TTBK2, RPP25, GRAMD2A, GNB1, ZNF618, MAP1LC3A, TRMT6, DHX30, NUBPL, AADACL2, P3H4, PDE6D, YPEL3, HEMK1, GGT1, ADAMTS6, IKBKE, ZNF827, SNX8, RSPH3, LYSMD2, COL5A2, CIB2, PPP1R8, CWC15, ZYG11A, GRK6, BRD8, LMX1B, ABCC3, VBP1, EYA3, MOB3C, POLB, TENT2, TRIOBP, ARMC5, LYST, POLI, WDR13, RANBP3, NATD1, MSH6, PM20D2, CLCN4, ATP2C2, EFNB2, H3-3A, PCNX4, SBSN, ATG4C, C14orf132, THAP11, FSCN1, TNF, OTUD3, CCBE1, GLRX2, PPP1R13L, TNFSF9, CEP72, ATP6V1A, SURF6, NEDD1, CDC50A, RAB25, TDP1, PDIA5

Column: 41419_2024_6969_MOESM3_ESM.pdf-140-CENPQ
Genes (81): FGD4, NR3C1, TRA2B, HOXC10, INPP5A, ADRB2, INTS8, CPNE7, CUL4A, FGFR2, XPC, TSHZ1, GALNT10, ZNF891, BECN1, P2RX5, CNOT9, C2CD2, ZBTB11, PCBD1, MIPOL1, ZNF772, PSENEN, SCRN1, CPEB2, ZNF689, WDR77, TMEM106C, IHH, PSMD7, STRAP, RIPOR1, SMOC1, AFAP1L2, LNP1, TTC7B, NALF2, FICD, CDK1, TMEM14C, CTNNA1, NDUFA6, TEDC1, EVPL, MIA3, L1CAM, EIF2B5, RSPH3, C3orf52, CES3, SRSF8, DPY19L3, FANCC, GALT, RAB38, PGGHG, ARFIP1, HNRNPR, FOXL1, PSMG3, VARS2, MRPL34, SELENOH, PIK3R3, NPIPB5, PSMD9, SEMA4B, ARPP19, LETMD1, CFL2, ZDHHC13, C6orf141, TAF1, PPIP5K1, FERMT3, TMEM165, MMAB, ST7, PWWP2B, COL7A1, LOX

Column: 41419_2024_6969_MOESM3_ESM.pdf-140-LRRCC1
Genes (81): TNPO3, RTN4RL2, PDZD8, TRNT1, FMO4, YME1L1, AGK, PINLYP, TRIP6, ELOC, PFKFB3, REEP4, LONP1, UBTD2, HECTD4, CC2D2A, TRAPPC13, HMGN1, E2F7, HILPDA, POFUT3, UQCRFS1, FBXL16, ZNF43, GLIPR2, H2BC21, WDR36, MDFI, PIK3C2G, YIF1B, CSRNP2, LCE1E, NDUFA11, MYADM, TIPE1, HES2, MTA2, SLC25A4, GRB7, CISD1, SDHD, KIF24, CERS5, CARMIL3, GPR108, CMPK2, MKI67, MYPOP, PPOX, CES4A, ARL9, TMBIM1, NTAQ1, IL1RAP, IDH3G, ZCCHC2, ZNF675, ZC3H11A, TADA2A, EIF4E3, ANKS6, MPC1, ESPNL, EHD2, TRDMT1, CNGB1, KCNS3, SEPSECS, DLX3, DGLUCY, NFRKB, CCNK, ENO2, CAND1, CCT7, TMEM63C, OBI1, CASP14, BARX2, CNPY4, CYP2D7

Column: 41419_2024_6969_MOESM3_ESM.pdf-141-DALRD3
Genes (77): MTMR14, IRAG1, CCNG1, POLR3G, ALDH6A1, ZDHHC3, TET2, LRP11, RPL27, HDAC11, BAZ1B, PPP1R3E, EIF4A3, ZNF585B, KIF23, TAF4B, TRAPPC2L, TUBE1, EPHA1, GAREM1, DGLUCY, MXD3, TSEN15, CRISPLD2, CSTA, VPS35L, CCDC117, EOMES, FOXN3, NCOA2, DHRS13, ZMYND8, UTP6, EIF5A2, TXNDC15, ARHGEF17, SOWAHD, SLC19A2, FUS, TNPO3, OSBPL5, SORBS3, TLDC2, ZNF114, KANK3, FASTKD1, UBA3, TNNI3, PHKA2, CDK2, PCOLCE2, GTF2H1, PLPP6, YLPM1, PURA, CASP9, TOMM5, C1orf21, NIPA2, ARL4A, SENP8, BSCL2, HSPA1B, INO80D, NDE1, ANKRD37, CUL3, ABHD15, PER1, TMEM170A, ZC3H13, HOXB4, COQ3, GATC, SCNN1A, CEP350, DBP

Column: 41419_2024_6969_MOESM3_ESM.pdf-141-MYO1C
Genes (80): LAMP2, ACBD4, AGMAT, HNRNPDL, ORC5, TBC1D1, CHEK2, ACOT2, MAPK7, MBD1, IER5L, TBC1D10B, POLR3F, ABTB2, CLDND1, ABHD10, MAPRE3, TECPR2, PDK3, FH, ZNF18, EBAG9, TMEM101, RPTN, GCFC2, CCDC47, MKRN1, ZFP57, MTRF1, SMU1, GALNT3, CCDC159, ZMYM1, EPB41L4B, EIF1, INPP5K, NDUFB10, MRPL35, DYRK4, GABRQ, ZNF530, DOP1B, SNX16, TMEM139, FGD6, GTPBP10, AURKB, ANKH, SRP54, PHF13, VPS33B, UTP11, RPRD1A, FGF2, E2F2, GALNT11, SV2A, COMMD10, PRMT6, HPS1, COQ8A, ADI1, TPPP3, ANG, CAPS, AIFM2, SLC25A40, HNRNPF, TNNT1, CYC1, CACFD1, TRIB1, PCDHGA9, PIGP, ATXN2L, TMEM33, ADGRA3, ZNF654, ASCC2, SEMA5A

Column: 41419_2024_6969_MOESM3_ESM.pdf-142-NAV2
Genes (34): USP25, PLXNA1, CYCS, PRKAR2A, NRBP1, TUBA1A, SNTA1, DAAM1, CIC, MED16, POSTN, DHODH, PHKG2, BST2, AGER, ALS2CL, ANKRD22, DEPDC1B, TKT, PITPNM2, CCNH, SERINC2, TEX261, RAB10, GATAD2B, RAB30, RORA, SLC67A2, USP9Y, VPS54, BCHE, GPR153, OTUB1, SLC25A38

Column: 41419_2024_6969_MOESM3_ESM.pdf-142-ORAI2
Genes (82): S100A14, FBXL20, PROM2, RAD1, KRT19, DLK2, PCM1, MAN2A2, ZNF471, ICE1, GABPB1, PNO1, OASL, EXD3, FKTN, RCL1, TARBP2, FOXM1, THOC1, DCAF13, SCAMP2, DDAH2, DSG4, ADCK2, PARP6, ZNHIT6, R3HDM1, RBPMS, FAM174C, SLCO4A1, TCEAL1, ABCB10, ARFRP1, TMEM37, SRSF10, TAF1B, BMPR1A, STON1, PADI1, CYP2E1, INTS6, CCND3, RASSF6, PUS10, GLO1, PPFIA1, MRPL42, PRMT2, SDHA, SNRPF, EIF4B, IL21R, TOM1, KCNS2, AKAP10, PANX1, ATF3, ZNF532, MUC13, TXLNA, WDR45, ABCA10, GJB5, NDUFB9, KLHDC8B, SYNRG, U2AF2, SSBP1, PSMD6, RIOK2, NEDD4L, SLC39A8, WDR81, NUP50, CALM1, ATF5, URB2, BDP1, ACSF2, PIK3CD, DHX15, N4BP2L2

Column: 41419_2024_6969_MOESM3_ESM.pdf-143-CBLC
Genes (84): CPSF7, WDR44, YTHDF2, GALM, FARSB, SLC10A6, NHS, PVR, SAMD12, FAM110A, IFNGR1, FIP1L1, SOX2, ST6GALNAC4, NKAPL, FGFR2, RCC1L, CLCA2, ATP5PB, TLR1, SNCA, ACTR1A, CEACAM6, MTMR14, TMEM200B, SNX27, GSPT2, HNRNPUL2, ADA2, SPG11, ATP5MC2, AMT, ARID5A, XPNPEP1, EIF4G1, UHRF2, ARHGAP26, RAB10, TMCO6, MAP4K3, R3HDM4, GTF2F2, TCF12, DHPS, TMEM80, MACROH2A2, ZNF711, LSM6, SAFB, NUP85, RNASEH2C, PKM, UGDH, WNT9A, PSORS1C1, EIF3A, LYPLA1, FANCM, GRAMD4, HCN3, PRELID3B, PPIH, TRPM6, CST3, PTAR1, NFATC2IP, B3GALT6, UBAC1, EIF4H, XDH, ITPRID2, CRY2, PIGL, RNF149, PRMT1, ABHD14A, CRACDL, RAB11FIP5, MEST, ERP29, EAF1, PICK1, TENM2, USP10

Column: 41419_2024_6969_MOESM3_ESM.pdf-144-PEX10
Genes (75): RASSF9, BLTP3A, SPATS2, ASXL2, PKP4, GADD45B, PTPN23, LRATD2, CISD3, PODXL2, MTPAP, PARD6B, SEC24D, CHMP7, B3GNT2, NT5DC3, USP32, FAM171A1, KAT7, TIFA, UBE2E1, YWHAZ, FRMD4A, MCOLN1, ALDH1B1, AGPAT3, FAM53B, THRAP3, VARS2, GPAA1, TBC1D10A, MAP7, ZNF200, RBM12B, RGS3, LAPTM4B, RNF208, FAM81A, MRPL44, SEH1L, SAMD9, POU2F1, METTL2B, TKT, SLK, NRARP, SS18, MYEF2, COPS2, GLI2, GLOD4, CCDC28B, ZBTB47, ANKRD36, FHL2, DAXX, CDKN1C, FAM111B, CD14, FN1, SNX33, RNASEH2B, ARF3, NBPF10, CAMK4, SGK3, C6orf141, WASHC1, CASZ1, CDK18, SERPINB13, RALBP1, GJC1, HNRNPH2, ITGA4

Column: 41419_2024_6969_MOESM3_ESM.pdf-145-AJUBA
Genes (80): MED25, TIPIN, HDDC3, DCUN1D5, SLC71A2, ZNF841, OTUB2, HES7, PPM1J, PUS1, DLAT, RFTN1, UQCRC1, SAMD8, LYPD6, LIG4, DIPK1A, GPAT3, TMEM120B, GAN, ITPRIP, RNF223, TM4SF1, PDE5A, PLAC1, HSPA14, NFS1, STRIP2, CLIP2, IER5, EPS8, SLC45A1, SLTM, CSNK2A2, SDHB, PRELID1, YWHAB, KXD1, FGD3, DAP3, DHX57, PPP3R1, SMIM20, KIF1B, KLHL36, WDCP, AIDA, TRAF4, UMAD1, DEF8, ECSIT, SACK1F, TMEM216, AKAP6, TUFM, WDR24, FIBP, YRDC, CARD10, MAT2A, CARS2, BCAT2, WDR7, TNK1, IGF2BP2, ADAD2, UCHL5, BMP7, GLRB, RNF8, GMPPB, MPP2, PPP2R5C, UQCRC2, ADAM17, SMIM30, PABIR1, ZNF385B, HS2ST1, FXYD3

Column: 41419_2024_6969_MOESM3_ESM.pdf-146-KRT16P4
Genes (75): RNGTT, ZNF697, ERCC3, PDHA1, LRFN1, ATP2B1, RIT1, FAR2, TRAPPC4, QRICH1, SHF, COA4, PHACTR2, H1-10, RAMP1, RUSC1, MEIS1, FAM107B, FOXK2, MID2, NUAK2, ACTG1, NAGLU, MRTFA, G3BP2, RTF1, SLMAP, MT1F, SNAPC1, DBF4B, RPS13, DMC1, FHDC1, ATP5F1D, PRSS12, SPART, JADE3, TSPAN15, PAIP1, C19orf12, PPFIBP2, FASTKD4, LY6E, CRK, NOL12, IRX4, EP400, LYSMD3, USP45, HERC1, ZNF726, RAVER2, TAF10, CFAP263, TLK2, TMTC4, RIN1, ZDHHC3, LATS2, BRAT1, ARHGAP23, ZNF492, DPY19L4, USP9X, SAPCD2, FBXO28, BORA, RPP30, ARHGAP30, HOMER2, SMYD5, TRIP12, EXOSC9, ATXN1, H3C8

Column: 41419_2024_6969_MOESM3_ESM.pdf-147-TULP3
Genes (76): HIC2, ITGB8, MAZ, RGS10, AOX1, MFF, ERMARD, TMEM184C, KPRP, OARD1, JAK2, GLTP, LYNX1, GNG2, ZNF133, NAPEPLD, GPR107, RAD23B, PLPP3, TYW3, PPP1R3E, ZNF281, FLAD1, CIAO2B, SEC61B, TSKU, TMEM38B, FOSL1, YIPF4, CCAR1, GHITM, RAE1, NR2F6, KCNG1, GPRASP2, SDC3, MPP7, SLC29A3, GOLGA2, LIF, ALDH7A1, UTP15, PFDN4, PDLIM2, DCAF1, NALF2, NSA2, EVI5, C11orf68, SNAI2, ISYNA1, ST6GALNAC2, POLRMT, NOSIP, SLC7A11, L3MBTL2, MED13, DNAJC4, YPEL2, STAR, TRIM56, YTHDC2, CCDC85B, DDX42, SRPRA, TENM4, MEX3C, DDX56, KIFAP3, RPS27, IGSF8, MT2A, CDYL, SCOC, MLLT3, CORO6

Column: 41419_2024_6969_MOESM3_ESM.pdf-148-GRTP1
Genes (83): IDS, ANGEL2, REC8, KLK5, DISP2, TMED8, MUC2, ZNF318, KLF9, NBR1, EREG, DCAF17, USH1G, HOXB3, PPP1R2, SERINC3, TTL, MTFR1, MRPL45, EXOC6, LYAR, DYNLT3, IFT81, DDX23, NPHP4, MCUB, STX19, SLC16A14, SORD, DFFA, CSNK1G3, CHTF18, ZDHHC2, SGSM3, MCAT, RNF135, NUP133, WNT7B, VSIG10, VEZF1, BCAS2, GATB, AGO1, TAGAP, MGAT4B, MMADHC, PSMC1, PUM3, CHD9, IMPDH1, TMTC2, ALDOA, GOLGA4, SPHK1, WNT7A, SYNJ1, CAPRIN2, TP73, KLHL11, SPAST, RNF220, C1orf210, DYNC2LI1, ZZEF1, DENR, GADD45GIP1, STX1A, MRPL48, AK6, CEACAM1, ELOVL1, CD55, BMPR2, PSMA7, PRTFDC1, FAM114A1, UVRAG, PCSK1, KLK11, ABI3BP, MAP1A, ZZZ3, PPP2R2C

Column: 41419_2024_6969_MOESM3_ESM.pdf-149-SF1
Genes (25): LRFN4, NFE2L2, TNFRSF10A, SCRIB, POMGNT2, VANGL2, RC3H2, CNOT6L, RALGAPB, SLC4A3, NOD1, DNAJC16, CWF19L2, LONRF1, LRRFIP2, NDUFB4, RBM22, SAMHD1, OCIAD2, SLC4A1AP, SPCS2, SMC1A, TTC31, ABI1, MPDZ
